Source: Rummagene, which extracts columns of genes from supplementary tables. Genes are given as human symbols even where the study used another organism, and not in the table's order.

Genes (197): HSP90B1, PSMA3, ACTR2, ITGB2, ACSL3, PDAP1, PDK1, HSPA4, GLRX, MTHFD2L, PSPH, CDC25A, CFP, CD9, TFRC, IMMT, TMEM97, VLDLR, FADS1, PSMA4, PNP, NHERF1, PSMC6, ELOVL5, STIP1, INSIG1, NUP205, TOMM40, UFM1, PPA1, PSMD12, NUPR1, SLC7A11, IDI1, CCNF, PGK1, SEC11A, HPRT1, ADIPOR2, SKAP2, CALR, DHCR24, LDHA, TUBG1, LTA4H, ACTR3, NFYC, HSPE1, CACYBP, AURKA, MAP2K3, GSR, PIK3R3, MLLT11, GTF2H1, DDIT3, SLC7A5, PRDX1, TUBA4A, RAB1A, PSMD13, MCM2, IDH1, PSME3, SDF2L1, BTG2, ADD3, SCD, WARS1, CDKN1A, TES, GOT1, EPRS1, TBK1, ARPC5L, RIT1, YKT6, SSR1, ATP2A2, PHGDH, LDLR, POLR3G, M6PR, QDPR, EIF2S2, BCAT1, HMGCR, SLC1A5, SYTL2, GLA, NFKBIB, MCM4, PSAT1, NAMPT, MTHFD2, PITPNB, SERPINH1, DDX39A, EGLN3, GMPS, IGFBP5, UBE2D3, BUB1, NIBAN1, SLC2A1, CTSC, CCNG1, IFI30, UNG, XBP1, HSPA9, CTH, ALDOA, DHCR7, SRD5A1, PNO1, EEF1E1, STARD4, PSMG1, ACLY, SLC6A6, TPI1, STC1, AK4, CORO1A, HSPA5, SQLE, TCEA1, EBP, NUFIP1, DHFR, PSMC2, FKBP2, RRM2, HMBS, ELOVL6, ENO1, HMGCS1, GPI, SERP1, PGM1, DDIT4, PLOD2, BHLHE40, CCT6A, RDH11, RRP9, P4HA1, NFIL3, CYB5B, FDXR, FADS2, FGL2, IFRD1, TM7SF2, TXNRD1, NMT1, SORD, TRIB3, ME1, PSMB5, CANX, CYP51A1, PPIA, LGMN, ATP6V1D, ABCF2, PPP1R15A, RPN1, DAPP1, SLC37A4, PFKL, HK2, G6PD, USO1, RPA1, ETF1, EDEM1, GAPDH, GCLC, ASNS, SLC1A4, GSK3B, PSMC4, PLK1, SLC2A3, PSMD14, SHMT2, GGA2, UCHL5, CXCR4, COPS5, ACACA, HSPD1, SLA, GBE1, SQSTM1
Column: 41467_2020_17357_MOESM5_ESM.xlsx-Sheet1-Supplementary_Data_2_Hallmark_MTORC1_Signaling_in_PAX3_GOF_only
Caption: list is enriched in genes upregulated in PAX6 GOF tumorspheres (Fig. 5e, Supplementary Data **2**)  Supplementary Data 2

Genes (18): GRB2, EIF4A1, EIF3B, RPTOR, EIF3A, RPS27, RHEB, STC1, RPS6, DDIT4, EIF4A2, EIF2A, VLDLR, ATG13, EIF4EBP1, EIF4B, GNB1L, RPS2
Column: 41467_2020_17357_MOESM11_ESM.xlsx-Sheet1-Supplementary_Data_8_OTX2_binding_at_select_mTORC1_EIF4_p70S6K_Pathway_Genes_12_kb_upstream_to_-2_kb_downstream_of_their_TSS
Caption: a–c UMAP representations of integrated tumorsphere data from D2**8**  Supplementary Data 8

Genes (518): TWIST1, NKX2-2, ELF1, ZNF678, E2F2, GPBP1L1, YY1, HOXB4, FOXD4, ARID3A, NFE2L3, CBFB, KLF5, SP3, KMT2B, ZBED4, TBX2, RORA, SOX6, ZNF7, NFKB2, ZNF449, ELK4, ZIC2, NKX6-1, HOXC8, ZNF267, TCF7L1, XBP1, IRF4, CREB3L4, ZNF322, NFAT5, PA2G4, TEAD3, HOXB7, RB1, PURB, ZNF879, MEF2A, FOXL1, FOXA3, ZNF436, ZFP37, RXRB, PCGF2, NFATC2, ZFP69B, NFE2L2, FOXI3, RELB, FOXO6, ELK3, TFDP1, SMAD3, ZNF75D, POU3F1, ZSCAN12, NR1I2, TBPL2, FOXM1, ATF6B, ONECUT1, YBX1, HEY2, HOXD13, KLF9, UBP1, ZKSCAN3, HOXD4, PKNOX1, SMAD9, ZKSCAN8, ZSCAN29, DLX6, HMGB1, BLZF1, EGR4, DLX3, TARDBP, DMRT2, BCL6, CLOCK, TCF15, ZNF41, ZSCAN25, ZNF496, ZNF780B, GATA3, FOXE3, TAL1, HEY1, POU3F2, RERE, NFATC4, RUNX1T1, KLF2, ZNF432, ZHX3, NR2C1, CRX, ZNF234, NR2F2, ZNF681, ZNF93, MYNN, MNX1, ATF5, DMTF1, ARNT, SREBF2, SHOX, EVX1, ZNF12, MXD1, ATF4, PITX1, NFX1, ETV4, DDIT3, DBP, ZNF202, PPARA, TAF4B, BMAL1, FOXJ3, ZNF367, REL, ZNF146, RUNX1, SOX17, HMGB2, RELA, FUBP1, ETV6, SMAD6, SCML1, EOMES, ZNF528, ZKSCAN2, CEBPA, HES1, ZNF30, NKX3-1, GCFC2, ELF2, AHCTF1, SOX4, ZFP36L1, NFATC3, NFE2L1, FOXS1, HOXD10, ZNF260, SOX13, ZNF577, ATF1, RCOR2, STAT5B, THRA, ZFP82, SCML2, HSF4, SOX2, FOS, JUN, ZNF207, HSF5, PLAGL2, ZNF18, RCOR3, E2F1, KLF3, GLI2, OLIG2, IRF1, EGR2, HOXB6, EPAS1, ZNF860, NKX2-8, ZNF841, MLXIP, ZNF219, TRPS1, MYBL2, TBP, TAF4, ZNF341, ZNF45, BATF3, PAX6, PAX5, ZNF623, SIX2, GATA6, ZNF287, ZBTB7B, FOXC1, MTA2, ZNF3, YBX3, PAX3, CSRNP3, KLF16, ZBTB25, ZNF155, POU3F3, ZSCAN30, TAF12, AEBP1, KLF7, KLF15, UBN1, TCF12, GRHL2, ZSCAN9, DACH1, HNF4A, TBX6, BCL3, ZBTB17, KDM5B, HOXD9, TFAP2C, AHR, ZNF224, E2F8, RNF4, RFX7, ZNF639, ZFP14, CEBPD, ZHX1, ZNF174, POU4F1, ONECUT3, PLAG1, REST, FOXO4, RFX5, PBX3, AR, PAX7, MTA3, GBX2, NKX6-2, ZKSCAN1, SIM1, HOXA3, TP73, HMG20A, FOSB, ASCL2, HOXC4, FOXK1, ERFL, ASCL1, HIF1A, DMRTA2, LMX1B, ZNF74, HINFP, GTF2IRD1, HSF1, ZNF148, ALX4, FOXB1, TP53, SUPT6H, WT1, NR4A2, BARHL2, ASCL3, TAF6, PBX2, ZKSCAN4, FOXP4, E4F1, POU2F2, ZNF397, GTF2I, RCAN1, MYRF, DLX2, NR4A3, NR2F6, ZNF138, OTX1, ZNF621, FOXL2, LBX1, ZFP36L2, ZNF140, ZNF189, ZNF2, THRB, BACH2, JUNB, DMRT1, ZNF516, CREB3L1, MSC, ZNF600, OTX2, NFYA, HNF1B, TCF3, ZNF317, MZF1, ZEB1, NR6A1, NR5A1, ZNF540, ZNF821, RORC, ZSCAN16, TFCP2, TBX19, LZTS1, ZBTB14, TAF1B, TBXT, ZBTB35, ZNF514, ZNF382, HOXC5, LHX6, ZBTB18, SCMH1, ZIC1, CREBL2, ZNF789, BTAF1, ATF6, NKX2-5, NKX2-6, NPAS1, GATA5, ALX1, CTCF, SOX21, NEUROD1, HSF2, SMAD1, HOXD8, GATA2, FOSL2, ZNF133, TBR1, RFXAP, TBX3, ZNF235, NANOG, NEUROD2, YEATS4, ETS2, DMRT3, E2F6, NKX2-1, CREB3L3, MLLT10, LEF1, FOXF2, GATA4, ZIM3, ZNF19, PRRX2, KLF10, NFIA, TEAD1, INSM1, NFYB, SCRT1, ZNF668, FOXC2, MLXIPL, ZNF302, EGR3, PDX1, TEF, PCGF6, ZSCAN22, MYC, ZSCAN32, CSRNP1, HOXB3, TCF20, TFAP2E, NPAS2, BACH1, E2F5, POU6F1, CREB1, STAT2, TRIM28, EGR1, HMGA1, ZFP30, FEV, ERF, GLI3, SATB1, ERG, IRF3, ATOH8, USF2, FOXG1, FOXF1, HOXB8, MAX, CEBPB, TFAM, PHOX2A, ESR2, GPBP1, MEIS2, SOX5, ZBED6, PAX9, FOXI2, MYCN, USF1, PGR, PHF5A, ETV3L, FOXD1, LHX1, MITF, HOXB2, FOXP2, GABPA, ZNF91, ZSCAN4, SOX11, ETV5, KLF4, RFX2, NME2, NR4A1, ZNF121, MLX, FOXH1, SOX7, ESR1, ARID4A, MTA1, HELT, FOXB2, PRDM2, HIVEP3, VSX1, ZNF808, JDP2, HNF4G, FOXO3, RREB1, ZSCAN21, CNBP, DMRTA1, SREBF1, TCF7L2, ZNF239, TFE3, POU4F3, ZBED1, ZNF572, SOX1, ZNF611, HOXB5, ZNF311, FOXD3, HES6, TGIF2, SPIB, FOXD2, POU2F1, ZNF445, SMAD5, ZNF483, NR3C2, ATF7, MECOM, ATF2, NFIX, PAXBP1, DEAF1, NEUROG1, ZNF567, ZNF227, ZNF24, TEAD4, NR2C2, ZHX2, NR2F1, ZNF655, ZNF780A, SALL1, SIX3, NR1D2, TAF10, MAFB, SIM2, ZNF607, RUNX3, SOX9, BHLHE40, HOXD3, FOSL1, ZNF81, KLF11, CARF, BARX1, CDX2, E2F7, HIVEP2, ZNF217, E2F3
Column: 41467_2020_17357_MOESM4_ESM.xlsx-Sheet1-Unnamed_5
Caption: GRN controlling cell fate. Following OTX2 silencing, significant changes in H3K4me3 were identified in 4**1**  Supplementary Data 1

Genes (517): CREB3L3, RELB, FOXB1, ZNF341, E2F6, DLX6, FOXG1, ZNF382, SREBF1, NKX6-1, HEY1, TAF6, ESR1, HOXC8, PGR, STAT5B, NFKB2, ALX1, POU6F1, NR4A1, HMG20A, ZNF841, ETV6, ZNF189, MAX, HNF4A, HSF4, CSRNP1, SMAD3, RELA, FUBP1, GPBP1, ZNF367, ARID4A, SOX1, EGR2, OTX2, LMX1B, PCGF2, PRDM2, BMAL1, GCFC2, ZNF18, CTCF, MLLT10, ZFP37, ZNF219, GATA2, CREB1, CREB3L1, FOSL2, ZBTB35, TAF4B, ATF4, NFATC3, MYRF, CLOCK, BHLHE40, NKX2-6, ZNF681, NR2F6, SOX9, SHOX, ATF2, SOX2, PAXBP1, LHX6, OLIG2, FOXC1, ZNF879, NEUROD1, GPBP1L1, PBX2, ZSCAN30, PPARA, GBX2, ZNF224, TBXT, NR2F1, IRF1, ZIC1, ZNF93, HIVEP2, BARX1, PAX5, ZNF514, TFDP1, RUNX1, ZNF808, FOXI3, HOXA3, ZSCAN29, SOX7, NFATC2, EGR3, DBP, ZNF821, ZFP14, ETS2, RERE, ZNF146, ZNF24, ZHX2, ONECUT1, E2F5, SCML2, ZSCAN22, ETV3L, HELT, AHR, NR4A2, FOXM1, VSX1, SOX5, ZFP36L2, FOXA3, PAX9, TBX19, HOXD8, POU3F3, MLXIP, ONECUT3, ZNF516, NR2F2, FOXC2, YBX1, KLF7, ZNF528, PAX3, ZSCAN16, NFYB, UBN1, ZSCAN25, HOXB5, POU2F1, E4F1, GABPA, TAF1B, REST, BATF3, ZNF81, ZFP82, PBX3, TBX3, ZNF260, KLF11, MTA2, MLXIPL, ATF6, ZNF611, NKX6-2, CEBPD, EOMES, NANOG, MYC, ATF1, THRA, ZNF789, ZFP30, TBX2, ZNF639, DMRTA1, ZNF860, PRRX2, HOXD9, ZNF317, ZNF239, FOXL2, INSM1, TARDBP, HIVEP3, BACH1, MSC, TRPS1, KLF5, ZBTB18, XBP1, ZBTB25, GATA4, GATA6, MLX, ZNF133, ELK3, HOXC5, ZNF217, ZNF496, ZIC2, NR2C2, FOXP4, GLI2, NR6A1, ZKSCAN4, KLF9, RUNX3, HNF1B, JDP2, GLI3, ZNF621, NFAT5, ZNF155, NKX2-2, ZNF234, TFAM, ALX4, NFE2L1, LHX1, ZEB1, PHF5A, DLX2, POU4F3, TAF12, FOS, E2F2, MYNN, HOXC4, SOX11, NKX2-1, PAX7, TAF10, NPAS1, ZBED1, SIX3, HOXB3, CEBPA, MTA3, RORA, ZNF267, ZSCAN21, HMGB1, FOXF1, HSF2, TCF12, ZNF607, ZNF449, E2F1, ZNF138, MAFB, PLAGL2, TCF20, EGR1, RFX2, ZNF445, FOXO6, JUN, USF2, ZNF140, TFAP2E, ZBTB7B, SP3, TCF7L2, ZNF30, HES1, ZNF577, ZNF45, HOXB2, FOXS1, EPAS1, KLF3, SOX21, PHOX2A, ZNF572, CNBP, ATF5, HOXB6, NEUROG1, ZNF432, RORC, KLF16, GATA5, CREB3L4, BACH2, DMTF1, TFCP2, SCML1, ZSCAN12, IRF3, ATOH8, ZNF202, MYCN, GTF2IRD1, TEAD3, NFYA, TBX6, NKX3-1, PAX6, HIF1A, ZFP69B, ZBED6, SMAD5, SOX4, KLF2, ETV5, PURB, ZFP36L1, TEAD4, DACH1, MYBL2, RB1, ZIM3, ZNF483, FOXP2, NFIA, ZHX1, TFAP2C, EGR4, ZNF668, TBP, FOXF2, LEF1, ZNF287, REL, BCL6, RFX7, FOSB, MEF2A, MTA1, ZBTB17, SREBF2, YBX3, HEY2, CBFB, CARF, LBX1, ZNF174, FOXJ3, MEIS2, MECOM, ZNF207, ASCL3, GTF2I, ZNF227, NFATC4, CREBL2, ZNF41, RCOR3, RXRB, TEAD1, POU4F1, FOXD4, ZNF74, ZNF7, ZNF322, YEATS4, ZSCAN32, AHCTF1, HOXD3, KLF10, FOXE3, NKX2-8, HMGB2, IRF4, ZNF19, ETV4, TP53, BTAF1, SOX13, ZKSCAN8, EVX1, PA2G4, ZKSCAN3, E2F3, FOXD1, ZNF148, SIX2, SMAD1, ELF1, FOXI2, ASCL2, ZNF623, FOXL1, ZNF678, NR1D2, ZNF2, TCF15, BLZF1, DDIT3, NR1I2, RFXAP, TFE3, GATA3, ZKSCAN1, ZNF780B, HSF1, ZNF436, FEV, HOXB8, HOXD10, RNF4, BARHL2, POU3F2, TGIF2, ERF, NR3C2, ZNF3, E2F8, POU2F2, UBP1, SMAD9, AR, TBPL2, SUPT6H, CDX2, E2F7, FOXD3, SPIB, KMT2B, TCF7L1, FOXO4, ELF2, ZNF311, JUNB, ZKSCAN2, PITX1, HINFP, ZNF600, BCL3, PLAG1, ERG, SATB1, TWIST1, HMGA1, HES6, ZSCAN4, STAT2, HOXD13, LZTS1, HSF5, ARNT, RREB1, NR5A1, DEAF1, FOXO3, RCAN1, ELK4, SIM2, KDM5B, DLX3, FOSL1, HOXD4, NR4A3, TRIM28, ZBED4, NEUROD2, NFX1, ZNF540, ZNF397, ATF6B, ZNF655, DMRTA2, GRHL2, DMRT2, AEBP1, HOXB4, NFE2L2, ZNF780A, TP73, FOXD2, SOX17, PDX1, TAF4, RCOR2, ZNF302, SCRT1, SMAD6, TBR1, ZBTB14, FOXH1, CRX, NFE2L3, NFIX, DMRT3, ESR2, SALL1, MXD1, NME2, KLF4, KLF15, ZNF235, WT1, SIM1, TCF3, OTX1, DMRT1, POU3F1, MZF1, NPAS2, CSRNP3, ZHX3, NR2C1, ZNF91, HNF4G, YY1, TEF, ATF7, SCMH1, THRB, SOX6, NKX2-5, MITF, ARID3A, FOXB2, ZNF12, PCGF6, ZNF75D, ZNF121, MNX1, USF1, HOXB7, ZSCAN9, RFX5, PKNOX1, CEBPB, FOXK1, ASCL1, RUNX1T1, ZNF567, TAL1
Column: 41467_2020_17357_MOESM4_ESM.xlsx-Sheet1-Unnamed_6
Caption: GRN controlling cell fate. Following OTX2 silencing, significant changes in H3K4me3 were identified in 4**1**  Supplementary Data 1

Genes (58): NOC4L, RABEPK, SLC19A1, PLK1, MCM5, FARSA, PUS1, PPRC1, MPHOSPH10, NOP56, RRP12, WDR43, DDX18, SORD, PRMT3, PLK4, PES1, IMP4, BYSL, PPAN, MYC, PA2G4, HSPE1, NOP2, MAP3K6, CDK4, NOP16, DCTPP1, PHB1, SRM, RCL1, RRP9, TCOF1, TFB2M, MCM4, NOLC1, MRTO4, GRWD1, NIP7, NPM1, TMEM97, IPO4, CBX3, LAS1L, HK2, MYBBP1A, FASTKD4, DUSP2, UNG, NDUFAF4, WDR74, GNL3, UTP20, AIMP2, SUPV3L1, HSPD1, SLC29A2, EXOSC5
Column: 41467_2020_17357_MOESM6_ESM.xlsx-Sheet1-Supplementary_Data_3_Hallmark_MYC-targets_in_PAX6_GOF_only
Caption: In addition to the differentially expressed genes in both PAX**3**  Supplementary Data 3

Genes (36): ASPM, H1-3, TNNC2, UBE2S, VMO1, H4C3, TOP2A, KLHL41, KPNA2, AQP3, MYC, CDKN1A, C1orf21, GADD45A, NRP2, CENPF, MYL11, TTN, DUT, GDF15, H1-4, CDKN1C, DLGAP5, RTF1, SSTR2, MT-ND4L, UBE2C, HMGB2, KCNF1, RPS27L, TNC, H2AC20, NCKAP5, XRCC2, PTMS, CCDC181
Column: 41467_2020_17357_MOESM7_ESM.xlsx-Sheet1-Unnamed_6
Caption: individual clusters marked by cell cycle genes and histones (Supplementary Fig. 6a–c, Supplementary Data **4**)  Supplementary Data 4

Genes (31): ACTC1, H1-5, CTNNB1, H2AC20, CENPF, DCX, KPNA2, MYL4, UBE2C, MT-ND4L, SLC3A2, STMN2, LRRC75A, TTN, H1-4, PTTG1, SNAPC1, CKS1B, CCNB1, GADD45A, TNNI1, UBC, PPP1R15A, ASPM, ARL6IP1, TOP2A, TNNT2, H1-2, HNRNPH1, H4C3, TUBA1A
Column: 41467_2020_17357_MOESM7_ESM.xlsx-Sheet1-Unnamed_14
Caption: individual clusters marked by cell cycle genes and histones (Supplementary Fig. 6a–c, Supplementary Data **4**)  Supplementary Data 4

Genes (38): LHX2, H1-5, FEZF2, ACAT2, GK5, DCT, TMSB4X, H4C3, CALM2, CCNI, RPRML, LAPTM4B, ZFP36L1, GPX3, TPH1, MYO6, H2AZ1, MT-ND4L, SPATS2L, UBE2C, TUBA1B, H1-4, MT-ND3, TUBB4B, H1-2, CSRP2, TAC1, SLC13A4, LRRTM2, TOP2A, CENPW, UBE2T, PROX1, PLK2, RSPO3, EPHA7, STMN2, DLEU7
Column: 41467_2020_17357_MOESM7_ESM.xlsx-Sheet1-Unnamed_22
Caption: individual clusters marked by cell cycle genes and histones (Supplementary Fig. 6a–c, Supplementary Data **4**)  Supplementary Data 4

Genes (5): PAX7, PAX6, PAX3, PAX9, PAX5
Column: 41467_2020_Article_17357.nxml--Gene
Caption: GRN controlling cell fate. Following OTX2 silencing, significant changes in H3K4me3 were identified in 4**1**  Derepression of PAX gene family members upon OTX2 silencingPAX3PAX5PAX6PAX7PAX9

Paper: PMC7371715
